Paper: PMC11295332
Gene lists read by software from the paper's tables and supplementary files (Rummagene). Names were converted to human gene symbols, whatever the organism studied; row order is not kept.

Column: 12943_2024_2068_MOESM3_ESM.pdf-1-Gene
Genes (35): APOC1 C1QA C1QB CAPS CCL5 CD69 CD79A CLDN5 CPA3 DCN FCN1 GZMB HLA-DPB1 HLA-DQB1 HMGB2 IGFBP7 IL1B IL7R LUM MGP MS4A1 NKG7 PRF1 S100A8 S100B SCGB3A1 SFTPB SLPI SPARCL1 SPMIP6 STMN1 TOP2A TPSAB1 TPSB2 WFDC2

Column: 12943_2024_2068_MOESM3_ESM.pdf-2-Correlated_Gene
Genes (63): ADAMTSL2 AEBP1 ALOX5AP APOBR C4A CAMK1 CD99L2 CHRD CILP2 CLEC11A CLEC2B COL1A1 COPZ2 COX7A1 CTSK CYS1 DOK1 EFEMP2 EMP3 FBLN1 GAS2L1 GAS6 GLIS2 HTRA1 HTRA3 IFFO1 JDP2 LAT2 LILRA2 LOXL1 LY86 LYL1 MFRP MMP2 MSC MVP NAALADL1 NME8 NNMT NTNG2 PCOLCE PDLIM7 PLPP7 PODNL1 PPM1M PTGIR PTH1R RARRES2 ROR2 SCARF2 SELENOM SERPINF1 SMPD1 SQOR SYNDIG1 TFIP11 TGFB1 THY1 TNFSF12 TOM1 TREM2 UBTD1 VENTX

Column: 12943_2024_2068_MOESM3_ESM.pdf-10-Correlated_Gene
Genes (66): ARHGAP11A ARHGAP11B ASPM ATAD2 ATAD5 ATL2 BLM BRIP1 BTBD3 BUB1 BUB1B CABLES2 CASP2 CENPE CIP2A CIT CKAP5 CPSF6 DCAF7 DEPDC1 DNA2 ENOPH1 FANCI KIF11 KIF18A KIF20B KNTC1 LARP4B LRPPRC MAD2L1 MBTD1 MMS22L MSH2 MTBP MTMR4 NAA25 NEMP1 NKRF NOL11 NUP205 PARPBP PLK4 POLQ PPAT PRC1 PRR11 RAD51AP1 RAVER2 RFWD3 RRP1B SASS6 SGO1 STIL TDG TICRR TMPO TOP2A TOPBP1 TTK U2SURP UBA2 WDHD1 WDR43 XK XRCC2 ZGRF1
